Gene lists read by software from the paper's tables and supplementary files (Rummagene). Names were converted to human gene symbols, whatever the organism studied; row order is not kept.

Genes (7): C2 C3 C4A C5 C6 C7 C9
Column: sensors-23-09490.nxml--PPO_g_L
Caption: of 450, 480, and 510 nm were adopted as wavelength shifters in this study. **Table 2**  Synthesized LS samples with different wavelength shifter concentrations. The concentration of PPO was fixed at 3 g/L, while that of the concentration of the wavelength shifter was varied from 0.5 mg/L to 50 mg/L. The wavelength shifter bis-MSB was dissolved in the samples B1–B9, and the 450, 480, and 510 nm perovskite nanocrystals were doped in the samples C1–C9, D1–D9, and E1–E9, respectivelyPerovskite 480 nmD1D2D3D4D5D6D7D8D9

Genes (6): ACKR2 CENPX DIO2 DIO3 MAB21L3 UBA7
Column: sensors-23-09490.nxml--Wavelength_Shifter_mg_L

Paper: PMC10708798
